Paper: PMC5828272
Source: Rummagene, which extracts columns of genes from supplementary tables. Genes are given as human symbols even where the study used another organism, and not in the table's order.

Column: JOA3-34-11.nxml--Gene
Caption: desmosomal abnormalities that can arise from mutations in cell adhesion proteins or intracellular signaling components.**1**  Updated gene list responsible for ARVC/D pathologyTGFB3RYR2UnknownTTNTMEM43DESDSPPKP2DSG2DSC2JUPPLNLMNASCN5ACTNNA3CDH2
Genes (15): JUP RYR2 DSG2 CTNNA3 PLN LMNA CDH2 TGFB3 DSC2 TTN TMEM43 DSP DES SCN5A PKP2
